Source: Rummagene, which extracts columns of genes from supplementary tables. Genes are given as human symbols even where the study used another organism, and not in the table's order.

Genes (8): IGFBP7 SRP9 ZNF587B NEIL1 ZNF358 COPA GLI1 APMAP
Column: crt-2016-301.nxml--Gene
Caption: After these rounds of filtering, we found 10 recurrent editing positions in nine genes (**Table 1**)  List of recurrent nonsynonymous RNA editing sitesPDLIMNEIL1SRP9GLI1APMAPIGFBP7ZNF587BCOPAZNF358

Paper: PMC5654148
